Paper: PMC5870565
Source: Rummagene, which extracts columns of genes from supplementary tables. Genes are given as human symbols even where the study used another organism, and not in the table's order.

Column: sup_table1_btx498.xls-ann2016-11-07-Implementation_set
Caption: **Supplementary data**  Click here for additional data file
Genes (137): AASDHPPT ACVR1C ADAM10 ADAP2 ADGRL1 AGAP9 AKIRIN2 AKTIP APC APC2 APP ARPC2 AVPR1B B3GNT8 BACE1 BAG1 BAG5 BAP1 BARHL1 BCL2 BCL9L BICDL1 BNIP1 BOK C1orf122 C9orf72 CAMK2A CASP6 CASP8AP2 CASP9 CBX1 CCND3 CEACAM4 CREM CRK CSF1 CTSB CYSRT1 DAG1 DCTN5 DDX43 DLG4 DNMT3B DOC2B DOK1 DUSP15 E4F1 EBAG9 ERC1 ERCC2 ERLIN2 ESR1 ESR2 FMR1 FOXE3 FXR1 FXYD1 FZD2 GNAI2 GRIA1 GRIN2B HIRA IGF2 INS KIF26A KMT2A KMT2B KRAS LRP5 LRRC37A3 LYNX1 MACROH2A1 MAP1B MAP3K11 MAPK3 MECOM MMP16 MST1R MTCL2 MTF1 MYCL NAXE NCAM2 NEO1 NFE2L2 NKAIN3 NPEPL1 NRAS NXPH3 NYNRIN PAX9 PDGFA PDGFB PIM1 PITPNM3 PITX1 PLXNB1 PPP1CA PRNP PRRX2 PTPRJ PTPRU RAB28 RBM8A RLF RNF111 SHANK1 SLC8A2 SMAD2 SMAD7 SMARCA4 SPHK2 STARD3 STK40 STRIP2 SYNCRIP TADA3 TAF15 TAL1 TCF7L1 TEF TERF2 TGFB2 THRA TNFSF12 TNRC6C TNS1 TP53 TTYH1 UBE3C VEGFA WDR13 YAP1 YY1 ZDHHC3 ZIC1 ZSWIM4
